Paper: PMC8966909
Source: Rummagene, which extracts columns of genes from supplementary tables. Genes are given as human symbols even where the study used another organism, and not in the table's order.

Column: fmicb-13-818281.nxml--Gene_Name
Caption: enriched in immune response and inflammatory pathways. Specifically, they are all involved with macrophages (**Table 2**)  The Annotation of different expression genesCD163SLAMF8MARCOHLA-COLFML2B
Genes (5): CD163 HLA-C MARCO OLFML2B SLAMF8
